Paper: PMC13595798
Source: Rummagene, which extracts columns of genes from supplementary tables. Genes are given as human symbols even where the study used another organism, and not in the table's order.

Column: v1.xml-Table_3-Primer
Genes (5): ERP27 CERS6 PRSS1 EGR1 SATB1
